Paper: PMC7594522
Gene lists read by software from the paper's tables and supplementary files (Rummagene). Names were converted to human gene symbols, whatever the organism studied; row order is not kept.

Column: fneur-11-538301.nxml--Gene
Caption: controls, such as SORL1, SIRT1, SST, SSTR4, HSPA8, HSPA9, SIRT3, and ABCA7 (40, 60–63) (**Table 1**)  Specific gene methylation and hydroxymethylation in Alzheimer's disease: candidate gene approachAPPAPP/PSEN1/PSEN2PSEN1/PSEN2PSEN1APOE2′,5′-oligoadenylate (2-5A) synthetaseSORL1, ABCA7, HLA-DRB5, SLC24A4, and BIN1BDNFBDNF, SIRT1, and PSEN1OGG1, PARP1, MRE11A, BRCA1, MLH1, and MGMTUQCRC1PLD3TREM2CRTC1BIN1OPRM1 and OPRL1PICALMANK1ABCA2SORL1 and SIRT1SST and SSTR4HSPA8 and HSPA9PSEN1,BACE1,MTHFR, DNMT1, DNMT3A, and DNMT3BABCA7TBXA2R/SORBS3/SPTBN4
Genes (13): PLD3, TREM2, UQCRC1, ABCA7, APOE, PICALM, APP, ANK1, BDNF, ABCA2, PSEN1, CRTC1, BIN1
